Paper: PMC8558440 (part 2 of 3)
Source: Rummagene, which extracts columns of genes from supplementary tables. Genes are given as human symbols even where the study used another organism, and not in the table's order.

Column: Table_4.XLSX-total_OE_hypo-Unnamed_5
Caption: OE MIA PaCa-2 cells (Supplementary Figures 3A,B), followed by differential methylation and expression analyses (**Supplementary Tables 6**)  Click here for additional data file
Genes (1878): PPP1R8 KANSL3 LIN7B PUSL1 APH1A RASL10B JRK AFAP1L1 MARK2 VPS53 HECTD4 CYP2U1 NAGK DMAC2L MTR ZNF852 ZNF276 SDHAF2 HCN3 FAM234A RFFL PCYT2 TARBP2 DEPDC1B SLC41A2 PRKCZ KCTD1 SH3GLB1 TMEM39B AP2A1 MDM4 MAML1 SUV39H1 ZNF407 MYH10 ING5 TOM1L2 RAB27B TBC1D25 ABCB8 RBM48 METTL25B DBT BTBD10 CPSF6 MIS12 ZXDC ZDHHC7 HOXB4 EPC1 AKAP13 TRMT61B PCMTD1 PARD6G TRRAP WDR81 SUGP2 FBXW7 CRAMP1 EEPD1 DEAF1 RCN1 MOB2 METAP1D ACTMAP GLT8D1 CD320 LIN54 CHDH FAAP100 SPIN2B RSAD1 TMEM121 METTL9 FBXW2 NXF1 FNBP1L MANEA DDR1 MRPS11 GAS2L1 APOLD1 SUN1 SLC29A2 MAGOHB KDM3A DUSP3 ISL2 SMAD1 BRF2 CDCA3 ELMO2 BFAR HSPA2 DRC4 AKIP1 CEP85 EXOSC2 MTO1 EGLN1 DHX29 TARS2 HIP1 WDR24 TAFAZZIN SPTBN2 AMH ZNF710 CEP164 FBXO38 R3HCC1 SH3D19 ITPKA CABYR GALNS ZFP41 TYSND1 TRAPPC8 MAP7 TMEM222 CLP1 ZDHHC16 TTLL4 WRAP73 RBM43 H6PD TIMM8A LRP6 CREM HIVEP2 TENT2 EID2 TSNARE1 TMEM181 TMEM39A NELFCD FANCI MED31 ULBP2 LIG4 ASH1L ZNF718 SAFB2 PEAK1 OARD1 NENF LRRFIP1 MYSM1 BROX SPCS2 PANK1 CEP350 DLST RUSF1 ELL KDM7A COMMD4 ERBIN ANKRD36 DCAF10 HAUS8 ELOA RILPL1 FAHD1 RANBP10 LIG3 VPS18 SUMF2 ERICH1 TMEM201 CCDC66 EMC4 SPAG7 LMO4 VANGL1 DIS3L2 GLCE ALMS1 NHLRC2 TRIM21 RELA MAPK8IP3 PPARA NUP88 NSD2 ZBTB11 UBE2G2 DPH1 EPHX4 EPB41L1 ACACA SLC19A1 RNF135 EEF1D KDM4A USP36 SP3 PCNT STARD10 C5orf24 TSEN54 PPP1R35 CCDC117 ZWINT CHD6 CCDC88A MYPN GFOD2 TRUB2 RALGAPA2 IRS2 COQ9 TRIM27 NOTCH2 LIMD1 PBX2 BANP CALCOCO1 FBH1 PGP FAM89A YDJC PRKCA CHTF18 CTDNEP1 DOLPP1 ALKBH2 ITGA3 MCM10 PPFIA1 SEMA3B STARD8 ZIC2 EPB41 TRAPPC12 DIPK1B TM7SF3 XRCC2 LYRM2 PDCD2 IGF2R VPS41 ARHGEF7 RANBP2 STAM PRKAG2 BLTP1 TTF1 NOM1 SEC24C SENP2 BOD1L1 RBM41 RHBDF2 SMURF1 TNS3 MRPL40 SLC29A1 VEGFA CAMLG UBE2F TAOK3 CUL3 TNRC6B FTO NIT1 MCM5 PHKG1 SLC35A5 KIF16B ZNF496 MAP3K14 CCNL2 FERMT1 PGD IGF1R ARSA NBEAL1 SLC35E1 KLHL22 GLMP KCTD2 SLC5A6 PSRC1 MMS22L MOB3C APOBEC3F TRAPPC9 OPHN1 SIM2 SLC7A1 NRDC HECTD1 CUL7 TMEM231 ADCY7 TMEM245 NPAS2 MYCBP2 RAB24 INIP ATXN1L SS18L1 ARHGEF19 INO80D FHIP1B PUS3 RFWD3 ADGRA3 RSPH3 KLHL20 IL17RB INPPL1 SMARCAL1 SYNJ2 ZNF331 TMEM9B TMEM126B MSRB3 FYRD1 SLC25A37 SKA3 ALG3 ZNF655 ARIH2 ITGA6 LRRC37B SDHAF3 MAP6D1 UBAC1 TAP2 TBC1D13 TMPO SLC25A29 UQCC2 RBM6 CSNK1D NUP85 MBNL1 C1GALT1 VEGFB PLBD2 TGFB2 PSD4 PARP9 R3HDM2 ZNF780B PLXNA3 DOT1L ANAPC2 BMI1 IQCE TP63 NFIX BRI3BP SLC25A17 CHMP3 TAF5 ZNF444 MFSD12 DARS2 BICD1 VKORC1 SUPT7L DELE1 PSMD9 ITPK1 SNUPN SRA1 TYW5 NADK BCL2L13 GPHN ACOX3 PHACTR4 FLCN CACNB3 TANGO6 DAG1 C18orf54 SERINC5 ZER1 RGS19 ASB13 SPEG TACC3 RCC2 TPCN1 NTNG2 CAPN7 PIGG KIAA1671 TULP3 PKN3 PSAT1 GCN1 CYS1 RPRD1A FBXL17 DMTF1 ACAD9 R3HDM1 ERP44 SPPL2B OGFOD3 ENTPD4 ADAT1 CYLD AKAP1 KDM2A TAF8 TIMCC WTAP TEAD1 SHPRH COA7 CCAR2 TIAL1 SYDE1 CCDC14 ARPC5L PLCXD1 CABLES2 RPL7L1 SH3BP2 NCOA7 NDE1 RASSF7 CTF1 ACP2 DYNC1H1 FANCM BOP1 CUTC TRAF1 DRG1 ZNF239 HTRA2 SLC30A4 AP2A2 COX10 PXN ZNF573 POMT2 MFAP3L ARL2BP MED28 NHSL3 PGAP6 KIAA0753 BCCIP TTC28 GOLGA7 MCAT ZNF449 GATC STS ZNF484 USP34 LIG1 SNAP47 RCCD1 DNASE1 CYP2R1 PCNX3 GCNT2 PKM ZFHX2 GTF3C5 ETV1 POU2F1 STX3 AGK PLXNA1 ATG4A SP2 ESPL1 NAA15 TBC1D16 DOP1A SNX30 POMZP3 CD82 AGAP3 TELO2 TATDN2 C1orf216 ATP1B1 TMED9 SLC12A4 SAP30BP ZNF346 TMTC3 ZNF264 UTP15 TULP4 ZFYVE19 TECPR2 PTAR1 NR1D2 CFAP410 PSMD11 PILRB ZC3H7A FBXO28 DHODH SLC38A10 AGPAT3 ZNF33A LMLN CLCC1 RAB3GAP1 PITPNM2 BPTF UBN1 BRAT1 HSPA12A PTDSS2 FLYWCH2 VPS4A ZDHHC18 FAU PCF11 TXNDC11 USP45 GNL3L KIAA0930 ANKS6 DHTKD1 PTK2 ARFGEF3 HCFC1 JARID2 NFS1 FOXRED2 STK36 CUL4A CLEC16A TBC1D12 AARS1 INTS11 KRT80 PROB1 LRIG2 METTL15 BLCAP USP4 TRIM62 ATP7A CNTROB SHPK MRTFB RNF24 VPS26C MTMR10 FOXJ3 STEAP3 GSTK1 PINK1 NBPF11 SLC25A35 DTX3 BSDC1 WWC2 KLHL24 KCNC4 PSD3 ZKSCAN3 NCBP2 MARCHF2 BRF1 OXA1L KMT2D PIGF ARHGEF3 OSMR HEATR4 MAP4K2 MUC1 ARSD INTS15 PIAS4 NUP214 PRDM16 SASH1 MED10 FOXRED1 ALS2 INTS7 RGS12 PIK3C2B N4BP2L2 CEP104 FBXO21 SEC61A1 PCYOX1L RRP7A BRCA2 FAAP24 PTPRG CCP110 TANC2 NCOA2 ANK1 SUMO1 PIGBOS1 CREB1 PHF19 ZNF25 BTNL9 DBNL MCM8 NPLOC4 METTL2B NQO2 AP1M1 FZD6 GGA3 BRD3OS PTPRJ RPUSD4 PMPCA EEF1A1 MINDY2 SCYL2 UGGT1 HDHD5 PSEN2 CCM2 FAT1 FANCB DESI1 BRD8 ZNF623 UBE2Z ALG2 TSC22D1 TMEM87B ANKFY1 NMNAT1 PIF1 ANKRD49 MRPL27 AURKB HMGXB3 ZNRF2 AIFM2 AQR MLLT10 CHD7 FBXL8 TRIO AVL9 TMEM107 TRIM5 SRBD1 AGPAT2 RNF166 TBC1D10B LMAN2L FASTKD1 PALS1 SEC16A BLMH OGT FAAP20 HPS6 MAN2B2 GON4L LDLRAP1 KCTD10 CSRP1 ABCC5 VCL OAZ2 MDC1 ATG9A RPAP1 APOBEC3B TMEM50A GID8 TFB1M PSME3 TET1 RPP14 ZSCAN25 CCDC134 MIOS PTPN12 FASTKD2 UQCR10 UBE2R2 MAEA RABEP1 SEMA3C PAPOLA LNPEP PRORP DGAT1 ATL2 MYRF LTN1 ZBED6 TDP1 CEP78 ARFIP2 APBA3 KLF11 OXR1 ABTB1 FEM1B GNPTAB POLI HMGCR WDR27 SHLD3 GAK ZNF426 RIC1 TFIP11 WDR59 NCBP3 MTMR3 POLH IFT54 CDKL1 HERPUD2 LRP12 NAA25 PI4KB RNF215 EPN2 AHSA1 CLASP1 HAUS3 ZSCAN20 DHRS11 BTBD3 MFAP3 ANTXR1 CSNK1G1 PRKD3 GLRX5 PRUNE1 RBM17 WDR7 CST3 ZNF687 BIRC3 INSR BDH1 CLTCL1 PPP2R2D RCE1 POLDIP2 PIGS DENND11 PWWP3A RICTOR DNAJB12 ATP8B2 CFLAR SRGAP2B DDR2 WNK1 ZFYVE9 C1orf174 MSTO1 TRAPPC10 RHBDD1 MRPL57 DCAF1 WRN ZMYM2 EMSY MDGA1 MBOAT7 EGFR TEFM TMEM44 ZHX3 GHDC TSPAN17 GOT2 SPATA33 VCP RESF1 SPINT2 TASOR2 GPAT4 UROD STX16 CNPPD1 QSOX2 ARMC7 SYNRG SCO1 LEPROTL1 DYNLL1 ARK2N PCK2 GMPR2 SLC15A4 IREB2 STK38L KIF18A PTPMT1 PNKD ARID4B THUMPD1 CLCF1 ADAMTSL1 GTF3C2 RASAL2 OAF HAUS5 CLPTM1L GTPBP4 GLB1 DHX36 TENT4A PHF12 HMGCS1 PNO1 CTSH TMEM161A MARVELD2 ZNF138 CERS2 RIPK1 CRYBG3 TMUB2 TRIM56 SLC9A1 AGRN DNM2 CDK2 GPR135 CACHD1 ENSA CAMKK1 SRFBP1 LONP2 HYCC2 DCBLD1 NAGA FOXN3 BCAN VPS39 YARS2 PARP4 STK38 TIRAP ZMAT1 KMT2A PTPRA HSF4 ZNF395 LMF1 THOC2 NUDT3 PDE7A TBCCD1 ZNF37A KAT2A UBE3A SLC2A6 PIK3C2A ZNF837 SECISBP2L MICAL3 ACER3 TPGS2 TRIM69 NF2 COPS7B ZKSCAN1 MON2 RFC2 METAP2 POFUT1 NLRX1 ALDH3A2 LIN52 NPC1 RPF2 ZNF775 MBTPS1 RBFOX2 ABCB10 SLCO1B3 DMXL1 ZFYVE26 IKBKB TP53BP1 POLL KLF12 NEK9 HELZ CDCA8 CPSF2 B3GNT9 THUMPD3 GEMIN7 ARID1A CDC42BPA PIEZO1 SIRT7 PPP1R12B STRIP1 EME1 PYM1 SLMAP GRPEL2 DMXL2 LCOR PRXL2B TAF5L PHACTR2 L3MBTL2 CAND1 CEP68 KIZ ZNF224 ZSCAN31 NDC1 PCID2 PHKA1 TMEM51 EHMT1 ZNF621 TPST1 SBK1 CBFA2T2 AFF4 DNAJC5 PROSER3 PHF7 WDR3 AKT3 SAMD4A SGTA GFM1 CPAP GPR137 COL6A3 BRPF3 USP54 BTBD2 ZNF26 ZDHHC5 SMURF2 DPM2 MNMIP1 APLP2 SLC25A30 FAM120B PLEKHG2 NKAPD1 EXT2 CCDC77 SMYD4 ZMYM6 ABCB9 PRKX HUWE1 DICER1 NCLN HJURP ZMYM1 PACS2 TBC1D22B AP3S2 HARBI1 ASCC3 PIGZ ATP6AP1 CAAP1 EXOSC4 TMEM184A CPSF7 GSPT1 ZNF17 SRGAP2 TMEM267 OSBP MED25 HFE ISCA1 NFATC3 PPWD1 DAP3 ZNF772 PTPDC1 ADARB1 HMG20A SLC66A2 ZNF398 ITPR3 ATXN2L NDEL1 PCNX1 MAP3K2 WDR33 RAB40C PNP NAGPA AP3D1 ZNF862 GPR107 FAM193B AGO4 ARHGEF40 SLX4IP DDX11 DNMT3A ZEB1 ZDHHC14 MLLT6 CNOT9 USP20 MBD3 OGFOD1 PELO HIF1AN GNE FNDC3B RNMT FAM111A TCF19 CHD9 FANCC FURIN PAN3 TM7SF2 DAZAP2 CAMK2G KLHL25 ARMC6 CDK5RAP2 RDH13 POLE ANKRD36C WWC3 AJUBA CHD8 SLC39A14 TM9SF3 CDC25C NSD1 PLOD1 C6orf89 SLC35B3 NSUN2 PNPLA6 NR2F2 TBPL1 MCOLN2 BLTP3A PGAP1 GCDH DDX23 GPX8 PSMG3 ERCC6L2 SLC25A28 MTCL1 DHX34 POLR1A GATA4 GDPD5 FAM50A ATXN7L3 AMBRA1 SNRNP35 WDR25 NUP42 ARHGEF4 ADAR MFN2 DIAPH1 DHX38 IL17RA RIC8A DTX2 APBA2 PARD3 MTFP1 C10orf88 IRGQ SNX19 DENND4C RNF213 SUCO UBR2 SLC6A9 TAF12 SNX18 CERCAM ETAA1 HTRA1 CCNL1 TRABD2A AFMID TOMM70 ZNF511 ZMYND19 ARHGEF18 PPP5C LATS1 CDC25A ARHGEF17 PRCC KIAA0319L TBC1D14 TTL CPT2 DNAJC8 OGA TP53I3 SON ACTR5 LRRC45 CBFA2T3 ALG12 C5orf22 TGFBRAP1 CEP192 TOP3A SLC35E2B CHPF2 OGDH KCTD15 CHTOP RASL10A PRKACA SMAD3 SCAP NCOA3 WDR91 UNC50 LAMTOR5 MSMO1 ZNF800 PPT1 B4GALT2 TMEM116 DNAJC22 FAM168A PTPN18 FNTB SIRAL2 TBC1D1 NACC1 PSEN1 ITPR2 SLC26A2 UBE4B HELB COX6A1 ANKRD26 WDR6 SEC23IP SLC25A46 NCOA5 MRPS25 GSK3B ATP6V0D1 LOC102724023 PTPN11 MAGI3 REV1 IP6K2 LCAT PIK3R1 COMT LUC7L3 RBM12B LMF2 NPTXR SOX13 FLAD1 MON1A MPP2 IRF5 XPO6 YPEL5 WDR47 TSR3 GLYR1 MED13L ANKRD36B LRBA AHI1 TRIM32 ERMAP VPS13D USP15 ZBTB39 VEZT MSL1 SYNJ1 NFRKB COX14 KANSL1 TSLIG1 EP400 NCOR1 GET4 CWF19L1 PGGHG MCM3 TCF7 FOXD2 NDST1 ABHD2 SERPINH1 USF1 TMED1 CRACD PPP4R3B TPGS1 ZBTB47 ORC1 MGAT5 ATRX TRIM38 SRRD PPP2R5C WDR4 PARVB CELSR2 CBY1 PYCR3 WAC SGSM2 VTI1A INPP1 TXNDC15 TOGARAM1 TIFA TSPYL4 MNX1 RABEP2 PRKDC TBC1D5 ECHDC2 RAB17 SLC12A9 SEPTIN11 MORC2 CNNM3 NUP210 SHLD2 TAF4 TTI1 SLC41A1 ATG2A TIPE1 PPP2R5D PAX6 BLOC1S4 ZYG11B PIK3CA CREBBP SLC9A7 LTB4R SLX4 RAVER2 ZBTB25 ZFC3H1 PKD1 CAPN1 ARL13B SPRED1 LARP1 CYP1B1 MLYCD ATRN KLHDC10 ZFP90 AP5M1 DCAF8 KPNA6 OFD1 AHCY MDN1 MAN1B1 WDR5 DENND5B ZZZ3 FMNL2 KIAA1217 TYK2 CCDC15 TUT4 LPAR2 MPRIP AKTIP ABT1 ABCA2 CRAT CHID1 SYNJ2BP RBM22 SETD5 MBD1 MFHAS1 DNAJB9 ELK4 MAP3K1 SRPK1 HMGB2 FANCA OLFM2 PSMF1 HROB INHBE HDAC8 FBXL4 ROCK1 GTF2A1 TOP6BL HPS3 POP5 KIAA1958 PIGQ CASC3 SPA17 LPP PIAS1 POMGNT1 SGPL1 PXYLP1 NSUN4 E2F1 GAPVD1 PPP4R3A SEC22A C1orf159 DCTD NBEA DCAF15 STAT6 RETREG2 KLHDC2 BLTP2 RANGRF SLC35H1 EDF1 CEP295 TMEM120B CLIP1 C11orf71 ZNF200 NUP188 ANKRD39 SMIM12 DTD2 GPRC5A CZIB TPRA1 PPP1R13B IVD TLCD1 RPS6KC1 SRCAP BBX MBTPS2 ZSCAN30 KIF2C TYW3 PHLDB1 KNTC1 FBXL16 DDX17 TUBG1 EXTL3 NUP153 FBXL20 NAXD ST6GAL1 DYNC1LI2 ABCD4 CTNND1 AFDN RGL3 ZCCHC14 FAM168B ZNF417 EEF1AKMT2 ZNF821 CCDC57 HGSNAT SLC39A9 MACF1 MRPL18 NIPA2 PIP4K2B SIK2 TRIM44 MANEAL KHSRP SYNE2 GPSM2 PCGF3 SMIM19 TAF11 RBAK NOL8 KATNBL1 MBOAT2 GARRE1 AKAP8 CFAP97 RNF169 TRMT44 NR1H3 ZMIZ2 ATG4B PGM1 ABCC10 GOLM1 MEA1 HDDC3 TACC2 FAM193A DOK4 WDFY3 CASKIN1 CUEDC1 ALDH16A1 BTN3A1 TRIM25 UQCC1 ASH2L ARHGEF11 PPIL2 SLC7A6 B4GALT7 ADGRG6 HGH1 TNRC6A MAGED1 RNF44 UBA6 KANK2 ZNF793 TACC1 LRCH3 RCOR3 ZC3H7B GPATCH2L ZNF652 RFT1 KBTBD4 SLC25A44 BRWD3 ZNF140 ELP5 SPG11 DCLRE1A TASOR CC2D1B MLKL REV3L FDFT1 XPNPEP3 PHF8 PRR14L ABTB2 MLX ZBTB40 LRP8 STARD9 SGSH KLF15 RER1 CYTH3 SETD2 ADCY3 PLD3 SLC16A5 TMTC2 CD274 MLEC TEP1 ERCC8 RC3H2 CELSR1 RANBP3 BRCA1 SPIRE1 EMP3 ENTPD6 TCAF1 RNF31 ST3GAL3 MCM3AP ARHGAP17 SIPA1L1 SNX33 TMEM214 GALNT10 CHLSN SPG7 SLC2A12 SLC12A6 CNOT2 CDCA5 MYPOP TAF1C SUV39H2 DNAJC10 DDX19B NOL9 SGMS2 TMED8 ZNF692 LYST MARK3 DPH2 SMAD4 PIMREG CMTM1 WDR75 BIRC6 ERBB2 SCFD2 KICS2 AKNA URB1 SFMBT1 DEDD CUL9 GLS TESMIN CDC7 DNAJB6 CERS5 SPRN STK4 BCOR EHBP1 TPRG1 KIAA0232 RPL28 FKBP9 DAPK1 RGP1 DPH7 SNAPIN NBPF9 ZNF142 NFIB CMTM4 PGBD1 NSDHL ACSF3 CS SIK3 ZNF207 RUBCN IFIT5 GAN ARHGAP21 OSBPL2 MZF1 C2orf68 RELT SUSD6 FARS2 SPECC1L STARD3 TSC1 AKAP9 CD37 G3BP1 PEX1 ENTR1 DNASE1L1 CDYL SHH CIAO1 ABCA7 KLHDC4 RBM33 NTHL1 RILPL2 UBN2 CSPP1 RSPRY1 ICE2 PPP2R3B NKIRAS1 NADK2 JMJD1C METTL3 CTDP1 CASP9 CDK17 KMT2C CTTN PDCD11 ZC3H11A FMNL3 TCHP DDX19A AGPAT5 CD44 NCDN GTF2H5 DUSP16 NF1 DUS1L FOSL2 FAM120C UBXN2A ZKSCAN8 CDK5R1 PPP1R9A ANGEL1 P2RX5 ICE1 KLK7 SMYD5 TNFAIP1 CCDC190 EME2 ARMC5 ZDHHC8 LZTR1 PRRC2C ARHGAP35 BIRC2 MED13 HNRNPA3 PMM2 NSD3 RETSAT EIF4G3 PRAME MINDY1 ANKLE2 ANO1 DDX39A TRIP12 MLXIP MOCS3 TSPAN9 ZNF808 SSBP3 KLHL21 ZMYM3 EXOC7 COQ4 CLASRP SH3TC2 HELZ2 SACK1H KIF26A SLCO4A1 RSBN1 HINFP FHIP2B BCL2L2 SSU72 FN3KRP SDC1 DST NAV1 MPHOSPH9 MMRN2 TRAPPC13 GTF2E1 UBE3B RXRA AFF1 API5 ADD1 ATP23 IGF2BP3 SLC22A4 LARP4B QSER1 FZR1 SOS2 RABGGTB ERAL1 CTPS1 SETDB1 USP24 YY1 ERC1 TTC23 BCLAF3 SETD6 PRPF40A EXTL2 SLC20A2 COL5A2 ARRB2 FAM204A ACTR1A MYO9A PEX6 LSM7 PABIR1 MARCHF9 TANK PHC3 ZNF384 MMP14 RBM47 TRIM33 ZNF133 RPP25 ENDOD1 ZSCAN9 DMWD TBC1D24 EPHB2 XRRA1 AGO3 DCUN1D2 ARV1 ADAT3 DOCK5 SLC33A1 LRRC41 PWWP2A MVB12B TSPAN4 CDK10 COG8 DNAJA2 CHD5 SLC24A1 LRRC59 BORCS5 KCNAB2 PLEKHG5 ATXN7 KCNK6 PCNX4 CSNK2A2 KIF4A PXDC1 MAP3K7 SHROOM1 SAR1A GIT2 VIRMA DNAJA1 NEDD8 MIEF1 HIVEP1 USP40 UIMC1 STK25 CNTLN IGHMBP2 GOLGA3 PEX10 ZNF83 USP21 CACNG6 PSKH1 DEF8 OS9 LUZP1 CDC42SE2 ZBTB33 TCFL5 BRSK2 AGAP6 RITA1 ACIN1 ABCF1 PTGR3 ZNF584 SLC44A2 FAM32A PIP5K1A INPP5E DCLRE1C GBA2 SLC23A2 HSD11B1L CPEB2 TOR1AIP2 TBP CCDC92 BIN3 CDC42SE1 KIF1B STIL TLCD2 KDM4B CCDC93 ZNF700 ZMYM4 RAB36 ETV3 ZCCHC2 RSPO4 MRFAP1L1 MYORG ALDH1A3 CDC25B SEPHS2 ZNF638 TSTD2 TMEM175 ZNF786 ZNF548 ZNF841 UTRN KMT2E AMD1 SCARB1 GATD1 TOR2A TMED10 NBPF15 ADAMTSL5 COBL CEP57L1 GPS1 FBXL5 TMEM129 NCOA6 YJU2B LIFR CLSTN3 MIEF2 SPC24 CLBA1 BRD7 CHTF8 WFS1 ZBTB4 CHKA KIAA1191 SSBP4 MAN2C1 PKP4 CCDC6 HLCS MYO18A UBE4A TTLL3 TIMM17A HDAC7 BLTP3B NEO1 SLC25A43 PRR5 KAT14 SPATA13 CASP8 WIPI2 MID2 MBLAC2 GPATCH2 CCDC12 PIP5K1C DOP1B RAB18 SLC35A1 EXOC2 DHRS3 PIKFYVE CFAP157 TCERG1 TMEM52 NAGLU STARD7

Column: Table_3.XLSX-poly_A_RNA_up-Unnamed_3; Table_3.XLSX-poly_A_RNA_up-Unnamed_4
Caption: coding genes (|log2FC| > 0.58, P < 0.05) in the OE MIA PaCa-2 cells (**Supplementary Table 5**)  Click here for additional data file
Genes (89): PLAUR FHOD3 KRT18 TMEM158 P2RY6 MAP7 MREG SVBP FBXL5 CD79A PTPRG C1D PRSS35 NRG2 DDR2 GRB7 IFI16 ANKRD33B ZNF416 NR5A2 HES7 HKDC1 CTSC C12orf56 CCDC71L PPP1R13L PTPRK MARCHF9 CHST1 MYBPH NTS TSPAN13 SCN5A OASL ARFGEF3 BHLHE41 CSF3 AIM2 C16orf86 GCH1 CORO2B RAB7B ZNF488 PDLIM1 WDR38 DORIP1 KRT15 KCNMA1 SH3RF1 ALKBH5 PIK3R1 RTN2 KRT8 TXNIP KCNK3 IFIT3 LIPA HPCAL4 PODXL PDE4A FAM167B NEO1 IGFBP2 PRKACB OSMR WLS ZNF432 AKR1B1 STC1 KRT19 TBC1D9 TSPAN1 HTR6 TENM3 TPBG BAHCC1 MYH15 SP8 SEMA4B TNFSF10 NDRG4 SOCS1 ADAMTS4 GLB1L2 RGS5 PLEKHG2 DLGAP3 IFIT1 SLC25A28

Column: Table_3.XLSX-poly_A_RNA_down-Unnamed_3
Caption: coding genes (|log2FC| > 0.58, P < 0.05) in the OE MIA PaCa-2 cells (**Supplementary Table 5**)  Click here for additional data file
Genes (127): ITGB6 CDA LAMB3 SYT8 BOLA2B CEND1 IL11RA CREB3L1 SGK3 KAZALD1 HECW1 SNAI2 PFN4 GDF3 EHF SHROOM3 RNF157 ELF5 ING3 PHGDH C8orf74 JDP2 PTCH2 PCDH1 UNC5B LHX4 CTLA4 VSIR RHOBTB3 COL3A1 SHH UBE2U DIO2 CD70 TRAF1 KRT81 SLC1A4 MYH11 DNAJC22 ROR1 PDE4D TOX2 NKX1-2 COL1A2 SLC44A1 C1QL1 SLC43A1 B3GNT8 LAPTM5 CNTNAP3B UGCG ZBED6 CCDC126 CAV1 ASIP ZNF181 HBB HOXC6 CFAP184 EGR4 C6orf118 TNFSF8 SMDT1 PDE8B MAML2 TGFB2 C10orf143 ZMAT1 COL10A1 TPD52L1 F2RL2 PCDHGB2 ADRA2C SPDYE1 PRRG1 GNG2 MAP2 NOX3 FOXL1 GPCPD1 SLC16A8 STARD9 PRRG2 CCT6B SMAD7 OSBPL3 ALDH3B1 AK1 ABCG1 TXNDC5 TPRG1 GDF15 SEMA3D SMAD6 ASNS CYP2W1 DHRS3 ANKEF1 ARTN IMMP2L TSC22D3 FAM217B MX2 HDAC9 ACTA2 KRT86 SSTR5 ASIC3 SMARCD3 GPX2 ANO1 AKAP5 MYEOV CPT1A POLR1F GRHL2 LTBP1 PLAC8 MOSPD3 PIGF MRPS28 C2orf92 SOWAHD DUOX1 APOBEC3G VXN SIK1

Column: Table_3.XLSX-poly_A_RNA_down-Unnamed_4
Caption: coding genes (|log2FC| > 0.58, P < 0.05) in the OE MIA PaCa-2 cells (**Supplementary Table 5**)  Click here for additional data file
Genes (128): MYEOV C6orf118 ZNF181 SLC44A1 SMAD7 EGR4 ACTA2 TGFB2 SMAD6 UBE2U TPRG1 PDE8B B3GNT8 TNFSF8 SLC1A4 GRHL2 F2RL2 CFAP184 DIO2 SPDYE1 PHGDH SNAI2 MAML2 LAMB3 HOXC6 MOSPD3 SEMA3D IMMP2L SIK1 PLAC8 GNG2 PCDHGB2 NOX3 COL3A1 MYH11 ELF5 FAM217B PIGF SMDT1 ZBED6 ARTN CREB3L1 HBB SOWAHD SMARCD3 RNF157 PDE4D ANKEF1 OSBPL3 CCDC126 C10orf143 MRPS28 TOX2 ANO1 UGCG ZMAT1 C2orf92 DNAJC22 PTCH2 ALDH3B1 CYP2W1 CPT1A LAPTM5 AKAP5 SHROOM3 ADRA2C TXNDC5 CTLA4 C1QL1 COL10A1 KRT86 HECW1 COL1A2 CEND1 ASIP JDP2 BOLA2B PCDH1 DHRS3 POLR1F SLC16A8 SHH LTBP1 GDF15 CNTNAP3B ROR1 ASNS PRRG1 TSC22D3 CAV1 CDA PRRG2 SSTR5 UNC5B LHX4 STARD9 VSIR MX2 ING3 SGK3 GDF3 APOBEC3G IL11RA ASIC3 SYT8 KAZALD1 EHF AK1 SLC43A1 ITGB6 FOXL1 MAP2 SPMIP1 HDAC9 CD70 ABCG1 RHOBTB3 VXN DUOX1 KRT81 CCT6B NKX1-2 TRAF1 TPD52L1 C8orf74 PFN4 GPCPD1 GPX2

Column: Table_2.XLSX-poly_A_RNA_OE_hyper-Unnamed_3
Caption: peaks in the OE sample, which were distributed in 191 and 813 mRNAs, respectively (**Supplementary Table 4**)  Click here for additional data file
Genes (190): UBE2Z GUCD1 CHD8 DCTN5 ZPR1 ACO2 CCDC25 PNMA8A RRP12 NAIF1 PPP1R18 ZNF664 VAMP5 EIF2AK4 PDXK PCM1 WAC NT5C3B CNP OBSL1 PARP11 UQCRC1 OPA3 NOLC1 YTHDF3 KDM5C SBNO1 CIC SKIDA1 MCM10 NUBP2 GFM1 TRIM33 MRPS9 SRSF5 ACAD9 CEP57 SUGP1 CGN IVD CCDC57 ADD1 SDF2L1 ATAD3A ARL14EP ZCWPW1 AMOTL1 TFRC FBRSL1 DNM1L HOMER2 BDP1 TPST2 ABHD4 HAT1 RAPGEF1 MED25 PDCL FZD8 TPRG1L TTL CENPW MAP3K3 USP38 MTRF1L TRRAP MTCL2 RPTOR NRDE2 PPP1R14B SBNO2 C9orf85 EMSY PSMD9 OSMR GNB1 IFFO2 PDCL3 MICAL3 FAM168A GLYR1 STARD9 PURA ANTKMT MAFG DOT1L SAMD4B NIPBL MCM6 USP54 GORASP2 SYNE2 DHX36 UTP20 TMED3 RPS7 BCOR PEX5 NUP153 AIDA ACACA UCK1 MAFK SMARCC1 RECQL CDK10 HGH1 THOC2 UBR5 THOC5 PAFAH1B2 KLHL21 ARFGAP1 OXSR1 SDC1 CTNNBL1 SMARCC2 ATG16L1 SGSM2 TM9SF1 PTPRS SEC63 ZNF853 TNIP1 DNAJC2 HLA-B XAB2 DCAF8 DPP3 TENT4A SERP1 ARHGEF1 PIN4 CSNK1G2 TCFL5 HCN2 ACOT13 SIRT6 VPS4B TIMMDC1 PCYT2 FOXP4 CASC3 MAP3K11 ZNF395 BTN2A2 CDV3 DDX11 DRC9 FXR2 PRKAR2A PQBP1 SPIRE1 OAT RXRB UBR4 ATG101 RHOC ALKBH5 CC2D1A STRIP1 DESI1 LPIN1 OPTN MTA3 NUP93 MGAT5B KLF4 MICOS10 DDX19B ATAD2 C1orf35 PSMD12 EXOSC9 RERE TAF1 NXF1 MAEA ARFGEF2 GMIP COL27A1 PTGES3 GGA1 CRIM1 ZCCHC14 SUPT5H KRAS TOR4A NOL9 STT3A

Column: Table_2.XLSX-poly_A_RNA_OE_hyper-Unnamed_5
Caption: peaks in the OE sample, which were distributed in 191 and 813 mRNAs, respectively (**Supplementary Table 4**)  Click here for additional data file
Genes (191): CASC3 SAMD4B CRIM1 FOXP4 ZCCHC14 NRDE2 CCDC25 TENT4A PSMD9 XAB2 EMSY ATG16L1 HLA-B ARFGEF2 TPRG1L NOL9 CTNNBL1 KLHL21 PURA STRIP1 MAFG DPP3 CEP57 FZD8 TIMMDC1 RAPGEF1 ZNF395 CCDC57 FXR2 DDX19B ARL14EP MED25 AIDA PNMA8A ADD1 SGSM2 PAFAH1B2 PTPRS WAC HOMER2 ATAD2 SKIDA1 IFFO2 GUCD1 SUPT5H PCYT2 NAIF1 NIPBL CGN CNP MRPS9 STARD9 DNAJC2 GLYR1 IVD SERP1 MICAL3 PDCL CHD8 PEX5 PIN4 TFRC OSMR NUBP2 NOLC1 MAP3K3 EIF2AK4 MCM10 SEC63 OAT CSNK1G2 RHOC THOC2 RXRB GMIP UQCRC1 SBNO2 DDX11 USP54 TOR4A ZPR1 RECQL SRSF5 C9orf85 SPIRE1 C1orf35 VPS4B LPIN1 COL27A1 NT5C3B PTGES3 PPP1R14B SBNO1 DOT1L DCTN5 BDP1 ABHD4 TCFL5 CDK10 SDF2L1 TRRAP DNM1L ARFGAP1 UCK1 PPP1R18 SMARCC1 MAP3K11 PQBP1 VAMP5 ACACA NXF1 MTCL2 MGAT5B OBSL1 DCAF8 FBRSL1 MAEA SYNE2 KDM5C PSMD12 PARP11 FAM168A KRAS CC2D1A OPTN ACOT13 HGH1 MCM6 UTP20 RPTOR TNIP1 HAT1 OPA3 THOC5 GNB1 CENPW RERE YTHDF3 PDXK TAF1 ATAD3A MARS1 BTN2A2 UBR4 TMED3 OXSR1 MTRF1L GORASP2 GGA1 SDC1 PCM1 MICOS10 AMOTL1 KLF4 UBR5 TPST2 UBE2Z NUP93 TRIM33 NUP153 CDV3 SUGP1 STT3A ATG101 TTL USP38 RRP12 MTA3 DRC9 TM9SF1 PDCL3 ZNF853 BCOR ALKBH5 EXOSC9 MAFK GFM1 ANTKMT CIC ZCWPW1 ACO2 ACAD9 ARHGEF1 ZNF664 HCN2 DESI1 RPS7 SMARCC2 PRKAR2A DHX36 SIRT6

Column: Table_2.XLSX-poly_A_RNA_OE_hypo-Unnamed_3
Caption: peaks in the OE sample, which were distributed in 191 and 813 mRNAs, respectively (**Supplementary Table 4**)  Click here for additional data file
Genes (805): CKAP5 HCFC1 MAP3K10 IGF2BP2 RMI1 TTC3 MYO9A TSPAN14 ANGEL1 CNNM4 TRADD SIRT5 CCNO ZNF318 FASTKD2 C9orf40 TMED5 PUS7L PDS5A ABCA3 TRMT2A SIRT7 PDXK TULP4 CIAO1 INTS14 ADCY3 FXR1 FRYL ACOX3 TULP3 UBXN4 TRNT1 TTC28 TTLL4 EIF2B1 RBM33 SEPTIN5 HERC2 CFAP97 DNAAF5 NFRKB FOXRED1 OGT SGPL1 MED1 MAP3K4 CENPI TTK COPB2 BBX RUBCN GRB10 SLC46A1 AHNAK ZNF451 SLC35B3 MGRN1 PTPN20 LUC7L3 PIK3R4 USP25 FAM107B UBR7 VPS13D PRICKLE3 ANKRD10 CDC16 CDHR5 SRF MTMR3 SIRAL1 ZNF416 NUP160 PTCD3 PLOD1 CLCN3 WDR25 BRPF3 PIMREG INTS7 EME2 CSK OSMR HLCS STRADA TBC1D16 HEATR6 NACC2 TRIM26 MYO19 MYORG SAMD8 ILF3 NCK1 NSD3 CHD9 TST IFT140 TDG SP3 JAK2 UBE3B MATCAP2 RBM23 FHIP2A PIK3C2A LRBA DNM1L SLC25A37 SCAF8 CDK13 SLC39A13 USP24 ARRDC1 MYO18A RNF213 EPHB2 CEP164 XPO4 MDM4 RABGEF1 GAK TYRO3 IFRD2 HSF1 DHX29 PRPSAP1 RGS12 RNF215 TENT4A PTRH2 BLTP2 DHX57 TACC2 UBXN11 MAPK11 COL18A1 PKN3 TONSL IREB2 TBC1D14 CNOT8 BRAT1 AGRN PHKG2 LSG1 NISCH GPX8 DBNL VPS13B LRRC3 CAV1 MYSM1 CENPL SUPT6H IPO5 RBM12 PHKA2 TANGO6 NKX3-1 CBLL1 ATG2A PLEKHO2 SVBP DEAF1 ZNF304 HDAC6 GPSM1 BLTP1 CSNK1G2 PGM1 ACYP2 ANKLE2 CENPV UCK2 METTL3 SMCHD1 DHX15 PKD1 PCED1A SPATA33 OGDH OSBPL2 GLS HOXB13 KANK2 RALGPS2 WIPF2 MAN2A1 SERPINA3 ERAP2 SCNN1A FARS2 THRA SLC25A3 DICER1 VASH1 SKIL SEC23IP SNAPC4 SETX HPDL ITPR3 C19orf25 PLXNA1 ARMC6 TMEM184A KCNAB2 NAGA LZTR1 DCAF15 XPO7 TBPL1 NUP210 EP400 ZNF841 TSC22D2 YIPF3 PIK3CA SLC25A28 RESF1 PNP NFS1 AAK1 FBXW4 PPP4R3A WAC NFIB AARS2 TARS2 INTS15 DIS3L2 GET4 ADGRG6 MIS18BP1 COPG2 SMIM7 DDA1 ZNF142 EMSY KIAA0319L CIT DOT1L SEC31A LYAR TRIM65 CAPRIN2 BRCA2 POGZ DAP3 TRPM7 TMEM120B PLEKHM2 CWF19L1 NMRAL1 DDX42 TMEM214 ZKSCAN5 PTPRS COQ4 SLC38A10 PAPOLA ZFX GALNS DIPK1A BAZ1A TRAPPC8 BRD7 IL17RB PRDM2 DUS2 ECHDC2 FAM120B ZNF696 GALNT10 SPPL3 RSBN1L CTC1 FUT8 TRIOBP WDR7 MPHOSPH9 DIPK1B FNTA CYTH3 POLG COL6A1 UBN1 THAP3 NELFCD MTARC1 CCDC59 FIRRM DDX39A PHF21A PALB2 POFUT2 MBTPS1 PTPRF KIAA1958 SH3RF1 NDUFAF1 RANBP3 EIF2AK4 PLCD3 EMC8 DDX11 MRPS30 LSM1 NIPBL OXSR1 SSBP4 ABCD4 CCDC34 RAB5A INIP NEURL4 OAF ZNF483 VKORC1L1 CDC27 ZDHHC5 AFG2A FAT1 TMEM63B ECT2 PSME3 ZNF692 PANK3 RECQL5 HAUS6 ZER1 WDR59 SPATA20 MARK4 PKN2 PAX8 HPS4 GPATCH3 HSDL2 ZBED1 LACTB PPM1F NR5A2 BIRC6 RHBDF2 LMTK2 PKP4 PCGF3 SYNRG CALCOCO1 USP20 HEXD PRSS35 PEX1 RALGAPA2 CLSTN1 CDK16 CCDC74A STIL TEPSIN TAPT1 CINP GNG12 WWC3 SLC37A3 NPAS2 THOC1 BTBD2 PFAS NPAT KAT14 MRPL46 HJURP PRND ERBIN UBN2 ZNF106 ATF6 ZNF638 GPATCH1 DENND5B FANCD2 FAM161A CCDC88A SYNE2 NIBAN1 ADCY7 ZNF432 AGAP3 BMP1 KDM2A POMGNT1 TTYH3 ZNF12 XRCC2 NELFA CCNC VCL SPG7 RNF34 UPF3B NTN1 GLI2 CCDC57 INPPL1 ZFYVE16 FOXN3 PWP1 TDP2 MYO10 SMIM20 LMAN2L PLEKHG2 GAPVD1 RPUSD4 CEP170 COL1A2 EP300 CREBBP ADD1 CWC22 RBM17 WDR75 SLC45A1 SGTA SPEN RAVER2 BORA NOP2 ANKRD12 PHTF1 DDX56 KLHL8 AP1M1 PTK2 ZNF469 MAFG FEN1 RIPOR1 HYCC1 SMAD1 NECTIN2 IPO13 SMAGP RHNO1 VMA12 KDM2B ZNF468 APBA3 YJU2B SETDB1 MDN1 STK16 PHACTR2 GRPEL2 KMT2C RALGDS FOXF1 PDGFA WEE1 DERL2 PPIL2 GOLGB1 EIF2AK1 ZNF532 ZNF275 MTMR1 BMPR2 INCENP ZNF398 CTPS1 PMS1 ARAF REL COL5A2 TAF6L TSPYL4 PCMTD2 UBA6 USP21 FTO CAND1 FUCA2 STS TRABD FBXO5 CDC7 LTN1 C4orf46 TLR6 CDS2 USP36 MAGI3 CABIN1 CERCAM SEC22A LRRC42 ZNF283 BPNT2 INTS3 PARP2 SLC9D1 HYCC2 ATXN3 FBH1 KDM1A EPG5 BTG2 MANF KIF18A TRAF3 ZDHHC16 UBA5 USP40 THADA CTNS DDX17 PTPN12 UQCC2 NUDT2 GAN SIPA1L1 LUZP1 TRMT61B MKKS KCNJ14 STK32C SLC25A11 CPSF3 H2AZ1 APPL2 CLCN7 EEFSEC TASOR TRIO CCNL1 USPL1 LNPEP ADAT1 ALMS1 ITGA6 PTPN1 MAP6D1 GINM1 CAPN2 EMC6 PMS2 SENP6 PDCD11 USP34 SCAP TIMM9 WDR62 WWP2 MARCHF9 ENTPD4 REV3L NF1 SLF2 TMEM94 RAB40B CUL4A FOXD4L1 NUP98 ANKRD11 WDR6 ZCCHC8 CDC42BPA QRICH1 DHX36 TSEN54 LRRFIP2 KMT2D CKAP2 UPF2 ATG4A TTPAL TARBP2 RFX2 DEDD TNPO2 CHD8 SUMF2 SETD5 NAXD PPP1R16A POFUT3 URI1 NAB1 PRR12 B4GALT3 URB1 SCYL2 SPECC1L UBAC1 TRAK2 GON7 DOP1B FAM53B HERC1 ZFYVE9 ERAL1 KIF11 ZC3H11A ADGRE5 BSDC1 AKAP9 USP38 POLI TBC1D2 RAB11FIP2 NCOR1 TXNDC9 DEF6 MTMR4 ALG12 NAA60 PPP1R13B FTSJ1 NMT1 EIF4G3 CYBC1 LIME1 POGK ZNF655 CEP170B PPFIBP2 PRORP ABCF3 CUTC SLC17A9 VIRMA GGA3 LRRC41 TRIP11 CDX2 ATF7IP SHFL FASTKD1 ZNF267 INVS CLK3 PALM CAPN15 CHD5 BACE1 MTSS2 SUN1 SLX4 CDK5RAP2 DPP3 FBLIM1 SLC33A1 DYNC2I2 TUT4 WIPI2 FNDC5 ABCA2 SMARCAD1 PLD3 NPEPPS SMG1 NTSR1 TTC14 HMGXB4 CHST3 ZMIZ2 TACC1 ATRN CROCC INO80D PPARA HES6 CIPC ECD CSNK1G1 MAPK12 NASP CLPTM1L MYPN MTG1 KIF4A TANC1 SLC2A6 RALGAPB SLC6A12 HMGN4 SUV39H2 ELK4 PCBP4 IBTK UAP1 UHRF2 USP4 SLC25A17 TYSND1 TRIM8 FAM117B SOAT1 ZMPSTE24 COX15 DPM1 POMT2 ZDHHC14 SLC39A9 LEMD3 POP5 ZDHHC4 CHD6 NR3C1 KNDC1 CCM2 HTT ALDH16A1 TNKS KICS2 MYH10 SATB1 DST MLEC SAR1B DPH5 KDM5A LARS1 NUP153 ZFYVE26 USP54 SHMT1 GTF2H3 MGA SAR1A TMEM42 TCERG1 ROCK2 CGREF1 MTNAP1 ZMYM4 FANCC PANK4 NBPF19 ENTPD6 KLHL22 CNOT4 NUP42 MED22 BICRAL ARHGAP21 FAAP100 PDPK1 PACS2 UTP25 TNFRSF1B BIRC2 ITPRID2 PIAS3 BTBD3 HUWE1 KPNA6 IFT20 KDM3A UBE2G1 CYB561A3 CPSF2 SSH3 ARHGAP1 COPA E2F8 ACSF3 CUX1 POLA2 ZNF511 TBC1D2B PIGM ARHGEF17 TIAL1 ACACA PRRX2 PCNX3 IKZF5 EXOSC6 TOPBP1 CERT1 ZNF24 CKAP2L NPHP4 PLEKHH3 SUPT7L BCL2L2 TBC1D10B DMWD CEP250 FBXL5 KIF14 PCNT COL6A3 SLC35E2B NOTCH3 RNF157 SLC25A33 ASCC3 PRSS53 EFNB1 COA7

Column: Table_2.XLSX-poly_A_RNA_OE_hypo-Unnamed_5
Caption: peaks in the OE sample, which were distributed in 191 and 813 mRNAs, respectively (**Supplementary Table 4**)  Click here for additional data file
Genes (809): ZNF468 TARBP2 DBNL GET4 TDG SETX CREBBP MLEC TMED5 MTMR3 PTK2 KMT2C SUPT6H MYO18A LEMD3 IBTK ZMYM4 TANC1 EIF2AK1 NCK1 ZNF275 BBX UAP1 RMI1 COA7 KAT14 HMGN4 TANGO6 LRRC3 TRMT61B FAT1 MTNAP1 ACSF3 BRAT1 UBN1 MAP6D1 RALGAPA2 POMGNT1 FANCD2 DERL2 SLC25A17 UBR7 ARHGAP21 MYO19 COPB2 SEC23IP CYTH3 RFX2 WWC3 FBXL5 PALM KIAA1958 MRPS30 COX15 FASTKD1 CAPN2 SPG7 CTPS1 TMEM184A EME2 POGZ ACYP2 OSMR EMSY ATF7IP TMEM63B ERAL1 UPF2 UTP25 SEC31A CHD8 UBXN11 BICRAL ATF6 ZER1 MAN2A1 EMC6 SAMD8 CSK EIF2B1 SLC17A9 HMGXB4 PLOD1 ANKRD11 DEAF1 RUBCN THRA ZNF696 ZCCHC8 SLC9D1 ADCY7 GPATCH1 NMRAL1 ZNF318 ADD1 ABCA2 PGM1 PSME3 IFT20 PPP1R16A ADGRE5 STK32C STRADA TENT4A QRICH1 PIGM DAP3 ABCD4 KDM2A COL5A2 CLCN3 WIPF2 SRF SETDB1 FOXN3 RANBP3 INPPL1 ZFYVE16 FAM117B WDR75 SLC25A3 ANKRD10 SIPA1L1 PNP CEP170 HJURP ITPR3 ARMC6 INO80D ENTPD6 THAP3 ALDH16A1 SPPL3 UHRF2 COPA SETD5 GAN NACC2 MBTPS1 SMG1 PPFIBP2 CDX2 USP38 MYORG SSH3 NAGA UBE2G1 FNDC5 NTSR1 YIPF3 HYCC1 ATXN3 AAK1 TMEM42 ARAF NTN1 FRYL DICER1 PLEKHH3 LSM1 IPO5 EFNB1 SHFL KICS2 TST PLEKHG2 FHIP2A NPEPPS FBXO5 NASP POLA2 CHD5 TRIOBP GRPEL2 ALG12 POFUT2 MKKS MRPL46 RAB11FIP2 KANK2 COL6A3 MTMR4 INIP SLC37A3 PMS1 CLCN7 BMP1 THADA ABCA3 SUMF2 SUPT7L ZNF283 KNDC1 PTCD3 ZNF304 TBC1D2 KIF4A GALNT10 PHF21A PTPN20 ABCF3 LARS1 TACC1 SGPL1 CROCC DUS2 PPP4R3A NECTIN2 FBH1 CGREF1 WAC URB1 PIMREG CKAP2L KCNJ14 SMAGP CSNK1G2 TTC14 SKIL EMC8 BLTP2 BCL2L2 SLC25A33 ILF3 AARS2 PRND C9orf40 NOTCH3 MAPK12 ACACA TIMM9 THOC1 KCNAB2 REL PLCD3 FUCA2 SCNN1A COQ4 SLC6A12 ZDHHC14 NUP160 ZNF511 ZFX WDR25 IPO13 MAP3K10 PTPRF NUDT2 IREB2 NCOR1 POGK POP5 INTS15 PAPOLA MED1 CCNO MGRN1 VCL FANCC DHX15 YJU2B SIRAL1 CPSF3 TACC2 POLI TTYH3 TUT4 DOT1L DPH5 FBLIM1 PCNT EIF4G3 CINP PRPSAP1 MIS18BP1 HYCC2 INCENP UQCC2 SEPTIN5 SMIM20 MTSS2 SEC22A TRAK2 MAIP1 ZNF24 ANGEL1 CDK13 MYPN WEE1 MYSM1 PKN2 BLTP1 HSF1 CWC22 LTN1 ZDHHC16 NAXD MAPK11 PIK3R4 PDXK NMT1 PTRH2 DIS3L2 CCNL1 TAF6L FXR1 SLC25A28 HUWE1 CDC16 DENND5B KIF14 INVS KLHL8 ECHDC2 TRABD CLSTN1 TEPSIN DIPK1B MGA CHD9 NIPBL UBXN4 TSPAN14 HES6 H2AZ1 AGAP3 USP20 ZNF12 RHNO1 FAM53B SLX4 DYNC2I2 DEDD NOP2 CLPTM1L RBM33 AKAP9 HCFC1 ERBIN ECD MYH10 CAND1 TMEM120B TTC3 SAR1B LRBA MARS1 HOXB13 XRCC2 SP3 CWF19L1 ZDHHC5 PTPN1 CCDC88A KMT2D WDR6 DDX39A NDUFAF1 PCMTD2 STS SLC46A1 DDX42 PARP2 KDM1A PALB2 RAVER2 ZNF106 ZNF469 FNTA CDC42BPA KIF18A LMTK2 LACTB NIBAN1 IKZF5 SPATA33 DDA1 PAX8 TYSND1 WWP2 ANKLE2 INTS3 PDPK1 PUS7L NPAS2 CNOT4 RIPOR1 POLG DCAF15 ATG4A SERPINA3 TBC1D14 BORA INTS14 PTPN12 AFG2A RALGAPB ZNF416 PPP1R13B PIAS3 LUZP1 GTF2H3 HPS4 ZNF692 CHD6 INTS7 STIL SLC45A1 KPNA6 FOXRED1 SHMT1 ZC3H11A WIPI2 CEP164 COL18A1 STK16 CCDC34 RGS12 CEP250 PRORP PRICKLE3 GPATCH3 VASH1 ZFYVE9 POFUT3 BTBD3 TDP2 USP34 FAM120B GOLGB1 ALMS1 NAB1 CIT WASHC2A TULP3 RPUSD4 RECQL5 NISCH LZTR1 CCM2 TRMT2A EPHB2 PPIL2 RALGDS BIRC6 TXNDC9 WDR59 TNPO2 TNFRSF1B UBN2 LRRC41 ZMPSTE24 TBC1D2B CDS2 NAA60 MYO10 CSNK1G1 NKX3-1 SLC25A37 PWP1 SIRT7 PRSS35 ZBED1 CAV1 NUP210 RSBN1L CCDC74A MARCHF9 RABGEF1 ATRN ADCY3 TSPYL4 GGA3 DNM1L VMA12 COL1A2 ZNF655 KDM3A POMT2 SNAPC4 TBC1D16 BRCA2 CUTC PHTF1 CDK5RAP2 LIME1 ZNF532 BSDC1 MTARC1 PCBP4 DDX17 GON7 SVBP TMEM214 CNNM4 AGRN CYB561A3 IFT140 SCAF8 NPAT UBA6 ARHGAP1 JAK2 APBA3 URI1 KLHL22 CCDC57 EIF2AK4 CUX1 PCGF3 CENPL EEFSEC BACE1 MPHOSPH9 TRPM7 AP1M1 KDM5A CENPI TNKS SLC33A1 ELK4 GPX8 CDK16 NFS1 SH3RF1 MAGI3 SLF2 ACOX3 RNF157 OGT SPATA20 TMEM94 ASCC3 NSD3 FTO ITGA6 UBE3B FAAP100 MANF PRDM2 OAF TULP4 NF1 RBM23 PCED1A SYNRG APPL2 SGTA MYO9A SMAD1 DIPK1A FAM107B GNG12 ZDHHC4 CEP170B RALGPS2 PHKG2 FARS2 VPS13D ZNF451 SMCHD1 MDM4 KIAA0319L PKN3 SIRT5 USP40 CERT1 COL6A1 NBPF19 ARRDC1 HEATR6 C4orf46 GAK PRR12 EP300 HTT ITPRID2 PLXNA1 TRIP11 CNOT8 ADGRG6 MDN1 GRB10 DDX56 HERC1 PEX1 RESF1 GLI2 CLK3 CPSF2 CDHR5 ZNF841 KIF11 USPL1 SLC35E2B CKAP5 TTLL4 CHST3 SCYL2 PIK3CA NEURL4 DNAAF5 ZFYVE26 VIRMA VPS13B SYNE2 USP25 TSEN54 SATB1 USP4 PKP4 CTC1 RBM17 DDX11 MTMR1 EXOSC6 NFIB CFAP97 ATG2A TRAPPC8 RAB40B DST PACS2 USP36 ZNF142 ZNF398 UBA5 CIPC TARS2 MATCAP2 TRIM26 ZKSCAN5 C19orf25 SENP6 HEXD WDR7 PDCD11 BPNT2 LNPEP EPG5 PDGFA SAR1A SMIM7 SMARCAD1 FASTKD2 PTPRS SOAT1 HLCS CKAP2 BMPR2 ZNF483 SLC25A11 BTG2 WDR62 CCNC TRIM8 TCERG1 XPO4 VKORC1L1 COPG2 PRSS53 B4GALT3 TIAL1 ROCK2 DMWD OXSR1 FOXF1 PPARA METTL3 PCNX3 BIRC2 CTNS HAUS6 ADAT1 NFRKB FOXD4L1 SUN1 TOPBP1 FTSJ1 DHX29 GLS DHX36 TONSL HDAC6 TBPL1 SLC39A9 ECT2 USP24 DPM1 SSBP4 TAFAZZIN EP400 NPHP4 PANK3 E2F8 SLC38A10 ZMIZ2 RNF213 NUP98 PHKA2 MED22 ERAP2 PDS5A PLD3 NUP42 LRRFIP2 TRIO SLC2A6 CIAO1 UPF3B ZNF267 SCAP CCDC59 CENPV CDC27 TSC22D2 ZNF432 USP54 MTG1 TRNT1 CAPN15 SUV39H2 ZNF638 NELFA NR3C1 HERC2 CERCAM IGF2BP2 HSDL2 TTC28 UBAC1 PANK4 BTBD2 SPEN GINM1 GPSM1 LSG1 OGDH TBC1D10B LMAN2L FUT8 ENTPD4 CBLL1 ANKRD12 OSBPL2 DPP3 FAM161A TYRO3 PIK3C2A IFRD2 RNF215 USP21 CYBC1 RNF34 MARK4 MAP3K4 RBM12 TTPAL NR5A2 PPM1F TASOR PHACTR2 PFAS TRADD GALNS BRD7 PKD1 REV3L TTK DEF6 XPO7 TLR6 DOP1B FIRRM PRRX2 HPDL CABIN1 CDC7 PLEKHO2 TAPT1 LUC7L3 TRAF3 BRPF3 SLC39A13 RAB5A CALCOCO1 NUP153 IL17RB RHBDF2 GAPVD1 PLEKHM2 SPECC1L TRIM65 MAFG LYAR ARHGEF17 FBXW4 SLC35B3 LRRC42 CAPRIN2 DHX57 KDM2B CUL4A PMS2 UCK2 NELFCD AHNAK BAZ1A FEN1
